Source: Rummagene, which extracts columns of genes from supplementary tables. Genes are given as human symbols even where the study used another organism, and not in the table's order.

Genes (1282): EXOC2, DLD, PCLO, BORA, TLK1, NCDN, TLK2, EHBP1, SMAD4, CENPH, PDCD2L, CLP1, RNF111, PPP6R3, PPP6R1, USP38, DBNL, RBBP8NL, POLR1B, ARHGEF2, UBR3, TYW3, STMN2, EPB41L2, RSU1, DLG1, RCBTB2, ARHGAP12, MRPS31, LCORL, LANCL2, MED18, MAPK6, RTN4, SEH1L, RCBTB1, TRAPPC10, PAPOLA, GID8, RAB14, GTF2E1, DDX39A, PDXK, SKIC2, GLRX3, STN1, SMTNL2, MAPKBP1, RBM12B, PTK2B, GCAT, INA, NFS1, MSTO1, NDUFB9, VPS29, GSE1, KDM4C, CTSA, PARN, DLGAP5, AP3D1, PTK2, SQSTM1, ECE2, TRIM27, PAICS, RBBP7, ZSCAN10, PMVK, CCT6A, PDCD6IP, OLA1, FBXO15, HSPG2, GNA11, FASN, GATAD2B, CDK2AP1, RNF20, NMD3, TONSL, TBC1D17, TSC1, AP1M2, CDC23, ELOB, DTX3L, P4HA2, PPAT, ABCF3, ARNT, RNASEH2A, BABAM1, ARFGEF2, DDA1, CSNK1A1, SLC25A15, CDC16, RNF126, EXD1, GFM2, MORC4, CHCHD4, RNF31, HDLBP, TPP2, CIP2A, PIK3C2A, KIF7, CDC34, NEK7, PEAK1, HAUS4, DENND1B, TBL1X, MTCL1, CDYL, EHD4, MTAP, SMC1A, NAMPT, CAPN1, DDAH2, CTU1, HSPBAP1, CRYBG2, BLOC1S1, SMARCAD1, CHD6, MRPS9, TBCE, VPS33A, COPS8, CCT2, RNF220, KHNYN, NCAPD3, LRCH1, RAD50, CNOT2, OBSL1, PRDX1, XRCC5, CIT, PNO1, SMG5, GPX4, GINS4, CDC45, CLPX, SUFU, QRICH1, TCL1A, LRP2, FCGBP, PEX6, NCOA3, C12orf57, NPM3, TOLLIP, SUCLG2, DMXL1, HIC1, TDP2, CASK, USP24, WNK1, MRPL12, ING4, CHD5, KDM5B, AMPD2, SHCBP1, PARP9, APPL1, PSME3IP1, GPS2, ZBTB8B, DDX4, FASTKD5, KPNA3, HEATR1, KLHL25, PYCR2, SBNO2, TRADD, NARS1, PI4KA, TTC5, NAE1, RPS6KA1, SYMPK, CTNNA1, DCTPP1, USP28, NCAPG2, USP14, TUBB6, NDUFA5, ASH2L, UBE2C, MCL1, HK2, OBI1, RBBP8, CBX1, ANKRD9, PDCD2, ISOC2, ATF7, TBC1D4, PHF21A, LRP1, TBC1D13, POU5F1, NEDD4, PIAS2, TUBGCP3, BUB1, ENC1, URB1, CALCOCO1, CMSS1, RCC2, HADH, BAG6, RMND5A, RXRA, ARID5B, PNPLA6, RBBP4, AKAP13, COPS6, GSK3B, PCMTD2, PITRM1, PHC1, TRAF3, CHAMP1, KBTBD2, TMEM209, GSR, KLF5, KIF5B, TBCC, CSNK1E, RANBP2, SEC16A, DTNB, ACACA, SWSAP1, PIAS1, ARIH1, FBXW11, EPPK1, P4HB, CPNE3, SMPD2, KPNA4, POLR2B, RBM12, PPP2R1B, CHD1L, MSH2, PHKB, TEN1, SHROOM4, GTF3C2, RIPK3, METTL26, TXN, KIF15, VPS37B, NOSIP, COMMD1, PRR14L, NMT2, DPYSL2, USO1, AKT2, USP7, TAF6L, CAMK2D, TBC1D22A, CCP110, SETD2, DGKD, UCHL3, BRCC3, MARS2, TAF5L, CDC42, NFKB1, RPA3, HSD17B14, PDCD4, PLEKHF2, ATP1A1, GARRE1, KDM4A, ARAF, DLGAP4, POLR3B, UBA6, TTC27, NCAPD2, TUBGCP4, ACLY, PSTK, VPS35, APC2, INPP4A, CTU2, ANLN, NEK6, SMARCE1, FTSJ1, DYNC1H1, ERI3, KCTD6, INTS10, SKIC3, ZBTB18, PCNT, DCAF4, RPAP1, BAG1, ATM, TASOR, GINS2, TRAF7, SACK1H, GGA2, MIF4GD, FN3KRP, PHLDB1, DTX2, PDS5A, SHARPIN, CDC20, KIF23, KATNA1, GRPEL1, DNA2, PKP3, CGGBP1, CASP3, DLST, NUP50, UBAP2, UBR4, HAUS6, TEX14, HDAC2, KRT19, MKLN1, HAUS1, VPS16, EPM2AIP1, ATXN10, SRPRA, SSBP1, TXNDC5, NT5C3B, CDK6, NRAS, CTNNAL1, PPP2R2A, SRP68, AXIN1, KIAA0586, PELO, GAPDH, TRIP6, DHTKD1, SLC2A3, NCOR1, GLDC, SH3BP4, FTO, CBR3, GREB1L, EEF2, NUP214, TTK, CDYL2, COPS3, FKBP5, DPPA5, KNTC1, SCRIB, ANXA11, SNAPIN, IPO9, COPS5, IPO7, PDLIM7, WDR37, PEG10, APAF1, BRAT1, PGM3, RANGAP1, NCKAP1, COPA, NRIP1, ELP5, NUDC, PMS1, RAB3IP, WRAP73, ASPSCR1, SEC24C, STAM, LRRC1, DECR2, JADE3, OGDH, TIMELESS, FTL, HAUS8, CNOT8, CAT, DMAC2L, PPP2CA, SH2B1, WDR20, C11orf58, NEK9, ECT2, RAD51C, HDAC4, EXOSC4, GTSE1, COQ3, RIOK3, LRPPRC, KIF3A, PIPOX, RHOA, RABL3, MRPS10, POLE2, AMT, GFPT2, HMG20B, HUWE1, KBTBD11, CAPN10, USP48, SORL1, STRN4, COPS4, MAPK3, NUP155, BCL3, DUSP9, TJP2, SHC1, GLUD1, PNPT1, ALS2, RIC8A, HYOU1, UBL4A, ARHGAP21, CDK2, XRCC6, FBXO3, SYNE2, DUSP3, MZT2B, RC3H1, PPIL2, CARMIL1, ARFRP1, DSCC1, TOM1L1, CDK4, DVL2, USP11, UBE2V1, CTC1, PGLS, DICER1, KIFAP3, TOR2A, TOR1AIP2, HINFP, TLN2, PPP2R1A, TBL1XR1, NBN, PSMF1, BTRC, SEC31A, CAMK2G, CSNK2A2, PRKAG1, RAD51B, ASF1B, ZNF518A, SETDB1, TXNRD1, FOXP1, SRPRB, SPC25, PPTC7, OGFR, MIOS, TRIM32, SECISBP2, POLD3, UMPS, EHMT2, DDX11, NEDD1, TPR, TRIM8, ARL8A, AFG2B, MYBL2, GIGYF1, UNKL, SPDL1, MLH1, ORC6, ACO2, SHROOM2, HIC2, LONP1, UTP15, ZRANB3, FANCI, FLCN, BAG4, CETN2, POLR1A, ATXN1L, PHGDH, ZEB2, CAD, TCF7L1, CEP43, PFDN1, DOCK4, TTC33, WDR62, XPOT, RPP25L, SDHA, ANAPC4, AP2B1, POLE, CEP170, GRB7, MBD2, PRDX5, ATRIP, ALKBH3, ARL6, RNF40, GINS1, LRBA, NUP85, MTMR7, RBCK1, EXOSC3, ESPL1, ALMS1, WDR59, HDAC3, TLE4, DIS3L, SWI5, PRRC2B, HEMK2, PCM1, EZH2, EIF2B3, RCOR2, GLI2, NOL4L, ZMYND19, PDK1, MMS22L, WDR48, PPA2, OGA, MRE11, MAPRE1, GAB1, BEX4, UBXN7, GLI3, AP1B1, SESTD1, LTN1, ITPKC, LYPLAL1, PDHB, PFDN5, GPN1, GPS1, NUP88, RPS6KA6, XPO1, NUP54, RABGAP1, ZBED4, MASTL, HSPA14, EED, ATRX, CHTF18, DARS1, UGDH, RNF17, SLAIN1, KIF11, DOCK7, PDRG1, CDT1, PRKAA1, MCMBP, IPO4, RCOR1, SEC61A1, CNOT9, PRKDC, IQGAP3, DSN1, MRPS23, AHCYL1, SOX13, PLCB3, RAP2A, MBD3, BIRC6, PEG3, KLC2, NPEPPS, VCPIP1, DPH7, RAB9A, RPTOR, CDK5RAP1, CIAO1, NSMCE1, ZNG1A, ANAPC7, HERC2, CDK17, GGA1, NANP, KAT7, HERC1, UBXN1, KDM3A, LRP5, IDI1, MTA1, ACP6, TNS3, ALKBH7, CDC42BPB, G6PD, SZT2, EP300, ACADS, MROH1, TGIF1, THNSL1, PHYHIPL, EEF1AKMT1, KPNB1, TRAF6, RAD51, NUBPL, RNF138, ELOC, CLUH, IPO5, PCCB, POLE3, DMD, SKP1, NUDCD1, ZBTB21, GTSF1L, ZMYM1, LAMC1, PAN2, NDUFAF7, HIRIP3, ZNF518B, EHMT1, AKAP10, KLHL11, TET1, CDIPT, CDC7, MAEA, CARM1, ATR, CAPNS1, MTRF1, RRAGA, HTRA2, SNTA1, AIP, LSM14A, GCN1, NXT1, WDCP, TOPBP1, HECTD1, CYFIP1, HAUS3, NONO, PDK3, OPA1, SUPT5H, VILL, COPE, MPLKIP, CNOT10, SMCHD1, ZNF516, TRAPPC9, USP9X, TK1, ZNHIT6, DAZ2, ZMYND8, LCOR, RTCB, AFDN, C15orf40, TBK1, COMT, NCKAP5L, SH3GL1, KLF12, DPYSL3, SNX27, SEC23B, NDUFV2, PUM1, GRPEL2, RNMT, MRPL53, UNK, CBR4, ZEB1, RREB1, TRAPPC3, KCTD15, CBS, TSHZ3, SNTB2, WRNIP1, DNAJC7, WARS1, FBXW9, ASCC2, PUM3, PRMT3, GID4, CHD4, FARSA, IPO11, ARF6, CCDC6, FAM185A, PML, PDLIM5, APPBP2, HMCES, FNTB, NUP160, DSTN, LPCAT1, PASK, FLNB, VGLL4, WASL, PFAS, ANAPC2, ITPK1, ADGRL2, WDR26, VPS41, TSC2, CIC, STK4, BRCA2, NDUFS3, PPFIBP1, CENPE, CNOT11, SKA2, KIFC1, BARD1, TMPO, CLINT1, RRM2, LIG1, RAD54L2, PFDN4, CTDP1, RAB3GAP2, WAPL, INTS4, SUZ12, GDAP2, MYD88, MAP2K4, HSPH1, PLK1, PPCS, MTFR1L, MAPK14, HCFC1, CTPS1, ARMC8, UTRN, DGKA, POLD1, METAP1, PDCL, MEX3D, THADA, JUP, CNOT3, NDUFS7, CEP55, AP3B1, TUBGCP2, ZSCAN26, ESRRB, KLF3, TSNAX, TFG, PRKAB1, PRDM16, CEP192, TXNIP, LRWD1, PIK3CB, ARL2, MTOR, DIS3, AP3S1, FRMD8, KCTD5, IMPA2, GLIS2, SUMO1, KPNA6, AASDHPPT, AKAP12, GPT2, AXIN2, SMC3, ZNF219, GNPAT, ATG4B, KANK2, SEC13, RANBP3, UBE2R2, ZMYM2, ID1, MPP7, KLHL26, IQSEC1, SMAD2, NCAPH, MBTD1, NOCT, PSPH, DNM1L, AGAP1, FANCD2, FKBP4, CHEK1, PTPRK, INPP5D, LIN7C, CTBP2, PIK3R2, NFKB2, HSPBP1, HERC4, MAD1L1, GATD1, KBTBD4, SIPA1L2, ALDH2, GRB2, RPS10-NUDT3, SMARCB1, AARS1, CTNNB1, ANKRD28, ZBTB35, HLTF, RMND5B, NUP133, GOLPH3L, ATP6V1H, GMNN, RERE, KLF8, SCAF8, CHEK2, CNOT12, TIPRL, ZNF217, DEPTOR, KIF4A, USP34, PTGES2, MED8, IRF2BPL, ANAPC5, DHRS4, N4BP1, MAN2C1, NUP205, SMC2, LIMK2, ZNF462, TRIP12, RAB40C, PARP1, C9orf78, EMC8, SHOC2, GMDS, ZBTB34, PARG, E2F4, PANK4, CNOT7, DPH6, RBPJ, RNF34, PBDC1, POLA1, LGMN, GTF2E2, ERCC6L, FIBP, ATG2B, PRDM2, MRPL44, ERAS, TRIML2, KIF13B, GATAD2A, DOHH, SPAG5, MCTP2, ATP2A2, N4BP2, CUL3, UBE2O, USP22, USP47, RANBP9, DCAF5, STAT1, PIAS4, PBK, UBR7, TTF2, UTP14A, ZNF750, APC, RPS19BP1, CACYBP, ADPRH, ALDH18A1, VAPA, PAK2, COMMD3, RABGGTA, NAA35, E2F7, MTF2, NTPCR, DUS3L, HAUS7, MTA3, NCOR2, ETV6, WDR75, DYNC1I2, EXOSC5, TUBA1A, ARHGEF1, KNL1, TRAPPC2L, ANAPC1, MTMR9, METTL13, IKBKB, HMGCS1, DBR1, TRAPPC5, LRCH4, AMER1, RANGRF, GNB2, HDAC1, RARS2, LASP1, PEF1, CDK5, TBCD, CENPF, CCAR2, BCAS3, CNN2, PPP4R1, CAND2, CDC42BPG, ARL8B, SCFD1, MAPK9, KIF3B, PRMT2IP, RCOR3, NUDT4, DOP1B, PLEKHM1, PFDN2, FCSK, SNX33, KDM3B, FHL2, CEP72, PPP5C, CYRIB, USP4, PPP2R2D, AURKB, ASCC3, NUP153, ZNF318, KIFBP, TRPS1, COMMD4, PRPF18, MIS12, MAPK1, FBXL19, NSMCE2, NUB1, TAF1, TESK2, MAP2K1, NSL1, XRN2, KDM5A, ZBTB1, CBFA2T2, PTRHD1, MRPL10, SIVA1, ZFPM1, PDZD11, CARNMT1, EYA3, WDR47, STUB1, SMC4, CAPN2, CTSB, LLGL2, PIK3C3, KTI12, BEND3, ECPAS, SSX2IP, POLA2, YRDC, ARID1A, ABCC4, PDIA3, MMS19, RNH1, CAND1, NUP107, SDHB, KLC4, CSNK2B, SIK3, MCM4, ADSL, ALKBH4, CRYZL1, DDX19B, HPDL, BCKDHB, VPS25, FAF1, BTAF1, NEMF, ARCN1, ERO1A, DNAJB12, MRPS28, DENR, AMPD3, PHLDA2, HIBADH, HIPK1, AMBRA1, GALK1, FAM91A1, RAD17, CASTOR1, NR0B1, ARK2N, RNF113A, UQCRC2, RAE1, RHPN2, ASCC1, ZW10, MSH6, MCM7, DCAF1, DNMT1, PSMG3, PTPN2, WDHD1, PRDX2, TNPO3, NDUFA10, GMPS, GMPPA, DOCK6, TNIP1, GAPVD1, HAUS2, DCAF12, PEX1, MTHFD1, EIF2B2, STK17B, MAP1A, PDPK1, CSE1L, PPP1R21, LONP2, GABPA, DEPDC7, HOOK1, UXT, ADRM1, TANC1, FAAP100, SMARCA1, COPB1, WDFY3, CTBP1, MRPL14, FBXO45, PLEC, PLCG1, RRM1, TFRC, PRDX4, MCM2, PFKP, CUL7, CDK5RAP2, CSNK2A1, KPNA1, SPTLC2, CCDC22, SSU72, SEC23IP, RCC1, MON2, C5, SBF1, CHUK, IQGAP1, HSPA4, KDM1A, DNMBP, NUP188, OGDHL, ASS1, EXOC4, TRAP1, HAUS5, LPP, GRB10, FTH1, NOL6, ANKRD10, VPS39, MTA2, SALL4, MAPK8, LIMS1, MMACHC, MYCBP2, SALL1, HSPD1, DCP1A, GET4, NAB1, ANKS1A, PPFIA1, FSD1, KIF3C, SGTA, NAPRT, ASRGL1, BIN3, PIK3R4, INPP5E, BNC2, DHX32, EVI5, UBE3C, SEC24B, SFMBT1, AJUBA, ATE1, PRDX6, FAM169A, THUMPD3, NDUFS1, BUB1B, PALD1, LRRC57, AMMECR1L, BRCA1, BAG3, ATP6V1B2, WBP2, NDUFS8, ZNF521, NACC1, DRG2, PRKACA, GOLPH3, FNTA, CCDC171, TULP3, ZNF423, DHX40, UAP1L1, ARL1, LRRC34, SEC23A, MDN1, UBE4B, MVB12A, VAC14, DGKH, NAV2, FPGS, RICTOR, SINHCAF, SUCLG1, KNSTRN, NUBP1, CNOT1, ABR, SCPEP1, ARHGAP32, FOXP4
Column: emm2017147x3.xlsx-Sheet2-Unnamed_6
Caption: Click here for additional data file

Paper: PMC5668466
